Paper: PMC9574041
Gene lists read by software from the paper's tables and supplementary files (Rummagene). Names were converted to human gene symbols, whatever the organism studied; row order is not kept.

Column: Table2.XLSX-Sheet1-CID_genes
Caption: Click here for additional data file
Genes (10): CDKN2A, DLAT, DLD, FDX1, GLS, LIAS, LIPT1, MTF1, PDHA1, PDHB

Column: Table5.XLSX-Sheet1-Genes
Caption: Click here for additional data file
Genes (17): BARX1, CHAT, CNTNAP5, GIP, GOLGA6L2, IL6, KCNE5, KISS1, MATN4, MMP3, PLA2G2A, SAA1, SBSN, SLC18A3, SLC38A5, SPANXB1, WFDC10B

Column: Table3.XLSX-Sheet1-CID_gene_A
Caption: Click here for additional data file
Genes (9): DLAT, DLD, FDX1, GLS, LIAS, LIPT1, MTF1, PDHA1, PDHB

Column: Table3.XLSX-Sheet1-CID_gene_B
Caption: Click here for additional data file
Genes (9): CDKN2A, DLAT, DLD, GLS, LIAS, LIPT1, MTF1, PDHA1, PDHB
